Paper: PMC9537581
Source: Rummagene, which extracts columns of genes from supplementary tables. Genes are given as human symbols even where the study used another organism, and not in the table's order.

Column: jcp-27-3-157.nxml--Sirtuin_family
Caption: catalytic core domain and variable N- and C-terminal domains as illustrated in Figure 1. **Table 1**  Differences of the SIRT family proteins in their subcellular localization, enzymatic activity, and functionsSIRT1p53p65PGC-1α, PPARα, c-MycSIRT2GKRP, G6PDFoxO1, SlugSIRT3SIRT4SIRT5SIRT6SIRT7
Genes (7): SIRT1, SIRT2, SIRT3, SIRT4, SIRT5, SIRT6, SIRT7
